Paper: PMC11417473
Source: Rummagene, which extracts columns of genes from supplementary tables. Genes are given as human symbols even where the study used another organism, and not in the table's order.

Column: HEM3-8-e70014-s001.docx-1-ASXL1
Genes (6): ATRX, BCORL1, EPOR, GATA2, NOTCH1, RUNX1

Column: HEM3-8-e70014-s001.docx-1-CBL
Genes (6): BRAF, CBLB, ETNK1, GNAS, NPM1, SF3B1

Column: HEM3-8-e70014-s001.docx-1-DNMT3A
Genes (6): CALR, CBLC, HRAS, PDGFRA, PPM1D, SRSF2

Column: HEM3-8-e70014-s001.docx-1-IDH1
Genes (5): CEBPA, FBXW7, JAK3, PTPN11, TP53

Column: HEM3-8-e70014-s001.docx-1-IDH2
Genes (5): CSF3R, KDM6A, KIT, RAD21, U2AF1

Column: HEM3-8-e70014-s001.docx-1-JAK2
Genes (5): CUX1, KMT2A, PTEN, SETBP1, ZRSR2

Column: HEM3-8-e70014-s001.docx-1-KRAS
Genes (5): ABL1, FLT3, MPL, SMC1A, STAG2

Column: HEM3-8-e70014-s001.docx-1-NRAS
Genes (5): BCOR, GATA1, MYD88, SMC3, WT1
